Paper: PMC10178202
Source: Rummagene, which extracts columns of genes from supplementary tables. Genes are given as human symbols even where the study used another organism, and not in the table's order.

Column: ijms-24-07848.nxml--Targeted
Caption: of their sequences. Some of them have already been validated as the target pairs (**Table 1**)  NcRNAs regulating chromatin remodeling complexes and their role in pathogenesisARID1ABCL11ABRD9SMARCA4SMARCD1SMARCB1, ARID1ASMARCE1DPF3SMARCA2SMARCA4, SMARCC2, SNF5SMARCB1SMARCA4, ARID1ASMARCC1BCL7AACTL6ASMARCA2, SMARCA4SMARCA4, SNF5SWI/SNFRBBP7RBBP4SMARCA1CDCA7BAZ2ASATB1-ISWISMARCA5BAZ1ABPTFTRIM28HDAC1HDAC2CHD2CHD4MTA1MTA2CHD9CHD2, MTA1CHD1CHD7CHD8YY1ING3RUVBL1INO80DUCHL5INO80YEATS4SRCAPMCRS1BRD8miR-145, YY1
Genes (41): ACTL6A ARID1A BAZ1A BAZ2A BCL11A BCL7A BPTF BRD8 BRD9 CDCA7 CHD1 CHD2 CHD4 CHD7 CHD8 CHD9 DPF3 HDAC1 HDAC2 ING3 INO80 INO80D MCRS1 MTA1 MTA2 RBBP4 RBBP7 RUVBL1 SMARCA1 SMARCA2 SMARCA4 SMARCA5 SMARCB1 SMARCC1 SMARCD1 SMARCE1 SRCAP TRIM28 UCHL5 YEATS4 YY1
